Paper: PMC10073109 (part 2 of 2)
Source: Rummagene, which extracts columns of genes from supplementary tables. Genes are given as human symbols even where the study used another organism, and not in the table's order.

Column: 41467_2023_36967_MOESM4_ESM.xlsx-VENN-up-ChIP
Caption: Although NR**2**  Supplementary Data 2
Genes (425): UBAP1L, ARID1B, ST3GAL6, SCAP, TMEM131, ANLN, TRPC1, NIPAL3, WDR33, TUBB4A, SOX13, UBE3A, CD109, HNRNPA3, RAB17, CDC50A, HPSE, FADS3, CLCN7, UHRF2, OAS2, TPBGL, CLIP4, SLFN11, TNFRSF19, QPCT, MAP3K15, TRIO, POLR1A, RBM15, ERC1, MGAT5, P2RX4, RBPMS, THBS2, VANGL1, MCF2L, MSI2, CELSR2, RIF1, APH1B, STC2, CRTC2, PFKP, ITPKB, SLC30A5, ASAP1, JUN, RAPGEF1, GPATCH8, NCAPG2, ATP2A2, TLCD2, KDM6B, CDK11A, PHF10, TMEM39A, GSDME, CDC42EP3, ATP1A1, TOR1AIP2, GNAL, ARHGAP11B, INTS2, TBC1D14, PICK1, NT5DC3, SLC3A2, SLC9A1, ZMIZ2, TLCD4, TGFBR3, UNKL, BBS9, CHST3, FMN1, KLHL8, CPEB2, CD44, TMEM248, GPR137, ZBTB7A, ADD2, AP1S3, ACTN4, ELOVL6, TFCP2L1, GRB10, PIM2, ZNF513, COL4A4, GUSB, VKORC1L1, LZTS1, CDHR3, SERBP1, RALGPS2, RILPL1, ATXN7L1, SNX19, LCLAT1, LEPR, GAB2, IGF2BP2, EID3, ETS1, GAS6, GIT1, UTRN, PHYKPL, BIRC3, ARL2BP, TTYH3, MX2, TMEM9, GAS1, ST3GAL5, MPPE1, CXCR4, MAPK8IP3, SQSTM1, MYO5A, EPN2, RASGRF1, LPXN, GOLT1B, MED15, FLOT1, CENPC, MAGI3, STIM1, TRMU, CACHD1, IGIP, B4GALT4, BRD2, CD63, CDS2, NHLRC2, E2F1, TXN, VPS13A, EMP3, THUMPD2, CLSTN1, TXNDC5, FBRSL1, CCDC180, BACE2, CELSR1, SRRM1, GCH1, RNF144B, FAM3C, TP53I13, SLC41A2, SYNE2, RNF19A, BNC2, DLGAP5, ATF6B, GPRC5A, INF2, VAC14, PRPF38B, SOS1, NEU3, JADE2, ARV1, HERC2, GFPT1, DERL1, SLCO4A1, MACIR, CCDC93, PIGF, HP1BP3, TNFSF9, PSEN2, YIF1B, MAFK, SLC38A2, IGFBP3, SLC7A1, CYP27A1, SLC6A17, TMEM209, CHSY1, CD164, CCDC88C, ASAH1, SERAC1, TSPAN9, MYO5C, EXTL3, FBXO41, HAUS6, CXADR, WNK1, APOL6, POLQ, DIP2A, DCT, WSB1, TMEM181, IGFBP2, SSR1, FSCN1, SH3BP4, MAP3K6, MAST2, TRIP6, KCNK6, LAMB2, EGLN1, SPIN4, C1GALT1, CAMKK2, PLCB3, VMP1, CLPB, MELK, TACC3, MLPH, AKAP9, STEAP2, PLOD3, CNOT4, TFAP2A, ERN1, TPRA1, FLI1, USP24, XRCC2, PODXL2, PTTG1IP, ST6GALNAC3, MOCS1, MDGA1, MCF2L2, NLRP1, SMURF1, ULK2, LBR, PIK3CD, MRTFB, KLHL42, SPEN, POLR2F, TNRC6B, MAP2K6, DPF1, SCARB1, FHOD3, BRD1, FOSL1, DGLUCY, POR, SLC16A3, PAWR, CANX, MIDEAS, GCNT2, INCENP, MPDU1, CLIP1, NEK2, FBXL7, EAF1, DNMT1, PIM3, SLC23A2, ATP11B, UCP3, DEAF1, KIF5C, SDIM1, SORT1, SIRPA, RUNX1, PLD6, STK32A, RELT, SERINC5, STARD5, TYW1, ATL2, SLC49A4, L3MBTL1, LDLRAD3, TBCD, SP2, CERS6, VAX2, REEP3, RCAN1, AEBP2, GOLM1, SLC16A10, STX3, TMEM41B, PATL1, NUP205, TANGO6, UGCG, NRP2, C21orf91, ZNRF3, HSPA13, KRABD3, DSP, ZFYVE28, ANKRD10, TYR, MTDH, AIFM2, ASCC3, CHAF1A, LYST, PMEL, HNRNPH3, RASSF3, LMTK2, KLHL26, OPN3, PARD3B, CABLES1, SLC35F6, UNC13B, ARHGAP27, TMEM51, MID1, NME3, LTBP1, COL18A1, PSAP, LONRF2, CTR9, MAFG, EHBP1, GPRC5B, HOOK1, LRP10, PLEKHG3, PDK1, LMNA, PLXNC1, TRIM36, SRPK2, SLC66A1, KLF14, ZC3H12C, SLC7A5, ZNF703, ASPH, SORBS3, ZFYVE26, NPC1, MOV10, NEDD4L, MAN1A2, ATP6V0A4, SLC35D1, ADM, FLNB, ABHD2, ADCY1, SCAMP4, POMGNT2, DDX51, KIF5B, ERMP1, TMEM74, YPEL1, KCNK5, ANKRD11, PLEKHA5, MAP1B, ARL6IP6, ZNF692, EXOC2, FZD3, BAZ1B, GPR161, ISG20, GOLGA4, IGFL4, MMP14, APAF1, DISP1, TTC7A, S100A10, RNF19B, HHAT, MAP7, SLC47A1, NRSN2, ZNF33B, SLC9A8, TNRC6A, MFSD6, SLC2A1, LPGAT1, MAP4K4, SIPA1L3, RIPK4, SEC63, CDH24, PTDSS2, MCAM, AGPAT3, MYADM, ATP6V0A1, KCNG3, GGA2, ERI1, DNAJB12, CTSH, HTR2B, PLOD1, SNX10, NBPF1, TRIB3, ASXL1, REPS1

Column: 41467_2023_36967_MOESM4_ESM.xlsx-VENN-RNAseq-up
Caption: Although NR**2**  Supplementary Data 2
Genes (1227): EPHB4, SLC1A1, MRPL38, SEC61A2, SLC7A6, SLC27A4, NUP188, MON1B, TMEM44, CDON, LAMP1, TNFRSF10A, MTMR1, EMP2, RPN1, ATRX, KIF11, ABCB6, QSOX2, OAS3, SNX33, ATAD2, FRYL, BAX, POMGNT1, UPF3B, RIMKLA, HSF4, OGFOD3, MR1, HYI, EMSY, SEC24D, PIK3AP1, RBSN, SELENOI, LMAN1, ACVR1C, MAPK12, DENND4B, DEPDC1, UNC5CL, CIT, YIPF6, SNX25, METTL25B, CYBA, MAN2B1, TMEM62, CPSF7, RNF34, G6PC3, SNPH, GSTP1, EFCAB14, IL11RA, TMEM106A, ANO8, PLK1, DPY19L4, SLC2A13, GPNMB, LMF2, NOMO2, TPX2, AKTIP, MED17, CCPG1, ZDHHC24, HHEX, MIGA2, SLC68A1, SCD5, STAT2, GPC2, TUBA1C, CD9, LIG1, LOXL2, SGSH, STIMATE-MUSTN1, TNPO2, HES6, MRC2, PSMC3IP, PNMA2, TGOLN2, CLTCL1, SLC12A9, FKBP14, ATXN1L, ARL6IP4, SLC26A6, CENPO, CORO7, APLP2, TAF15, SVIP, TOR3A, HNRNPM, LRFN1, CMTM6, GORASP2, DYNC1LI2, GSDMD, SPDYA, KIF4A, HIPK2, CACNB1, PPP1R12C, ABCA10, TRAIP, GEN1, NSD2, SPC25, SRSF4, AOC2, CHAMP1, PIK3CB, HECTD3, DPH7, EMC9, PRKAA2, MCTP1, GSDMB, TFPT, SNTB2, KIF18B, KIRREL1, MEGF8, TRIM11, E2F7, SLC37A4, PKIA, TMEM192, KLC2, HECTD4, LSR, CALU, SAMD10, TXNIP, C1QTNF1, STIL, DDX11, ZFYVE27, HDHD3, SSH2, SLC39A4, GDF15, BTAF1, MYH15, KCNK13, ANKRD36, SERINC3, CDCA8, STING1, KIF22, ECT2, PIGZ, FAM219A, MYBL1, TMED8, SNX15, PBXIP1, HACL2, AGPAT5, GHDC, TUB, FIGNL1, TLR2, H1-10, ELOVL7, EXD2, ARL6IP1, RIN1, PAQR3, CA8, NFKBIB, POMT1, TMEM144, SIMC1, SUV39H1, TCIRG1, PCYOX1, FANCA, PKN1, FEM1B, SLC43A3, TRIM65, IFITM3, STAG3, KHK, SMO, MCUB, NXF1, EPHA2, FMNL1, LRAT, CRTAC1, IFI6, CC2D1A, TMEM214, ENPP4, HMGB2, LRFN4, WLS, REEP4, TM9SF4, KLHL17, ATP6V0B, C2CD2L, FAM171A2, DNAJC10, MGAT2, MSN, GID4, FEN1, TMEM205, INPP5E, RTTN, TTC14, CKAP5, GK5, NUCB2, TERT, CENPT, ARHGAP39, CAMK1, ARHGAP33, HNRNPA2B1, WDR62, CD70, MAGED1, CASP6, PPP1R26, RCN3, KNL1, FOXJ2, FPGS, AZIN2, CTNS, EIF4G1, PHLDA2, FER, SLCO5A1, PATZ1, MED14, SIGMAR1, ATP13A3, TRIM56, EMC10, ZNF316, WDR6, FAM178B, LATS1, RTL8A, RSKR, SNORC, SCAMP2, PAQR4, HS6ST1, SETD1B, SAC3D1, RSAD2, GRAMD1B, SLC26A11, HACD2, NPEPL1, ZDHHC9, C1QTNF6, TRIM14, DIXDC1, TMED4, HFE, PTBP1, UHMK1, GRIPAP1, HOMER3, PKMYT1, SLC9D1, BICD1, STOX1, SAPCD2, SLC29A1, COCH, ZDHHC21, TEDC2, WDR91, PIGH, CDS1, KIF20B, FKBP9, NDOR1, PRRC2A, MRI1, PFN2, TMBIM1, CRELD1, B3GNT9, PNPO, SPINDOC, LUC7L3, PLEKHA6, FOXRED2, IL17RD, TEDC1, CHST14, ZBTB12, SAMHD1, PILRB, HSDL1, CYFIP2, SLC25A23, MYEF2, ORC6, SETDB2, UCHL3, RPRD2, KIF2C, CREBZF, FZD4, RAB3IP, TM7SF2, SLC35A3, USP18, FZD6, MMS22L, SAMD12, ZNF22, H1-0, TRIM2, LRRC8E, THEM6, ISG15, MICB, FBXL6, GINS1, MANSC1, PARVG, FSTL1, SH3PXD2B, AGRN, GOLGA1, MACF1, ZDHHC17, PURA, COL14A1, NT5DC2, MAN2A2, SLC12A4, HOXA3, ADGRB2, TMED2, PPP1R10, RGS12, JDP2, RPS6KL1, RIGI, PLP2, PLXNA3, SGMS2, CHST9, CACNA1E, HGSNAT, HES4, SLC1A5, EPHX1, SPACA6, CHD8, ZDBF2, TMEM170A, MGAT4A, NAP1L4, PPOX, CHPF, NEDD4, TAP1, SUN2, RAP2B, CCNJ, FAM229A, PHF12, ANKRD36C, PRKAB1, LZTS3, POLG, ALDH18A1, E4F1, ELMO3, SCN9A, ADAM15, HIPK1, ASB9, CNTROB, IRF9, AIF1L, FLVCR1, FKRP, LEMD2, BCL2L2, LEPROT, SAMD9L, ZNF431, YIPF2, DOLPP1, ARHGAP11A, TAPBP, RTN4RL1, EPB41L5, LRP5, CDAN1, PTPN23, GRK2, SGO1, HMMR, CANT1, ONECUT1, KHDC4, NHERF1, PRR11, STARD9, ARRB2, KLHL23, STARD10, CCDC136, WEE1, DCUN1D2, IQGAP1, ARPIN, FOXM1, ANKRD28, POFUT1, TSPAN10, ZKSCAN8, LAMA3, CGREF1, SLC38A12, ENO2, SUN1, NOXA1, LAMP3, SLC30A4, VEPH1, CCDC188, CNNM1, PKN3, FBXO34, DGKQ, SPOPL, CPLANE1, IL17RC, TRIM16, PPP1R13B, LMNB2, BCAP31, GLB1, PLD3, RC3H2, TXNRD2, PIEZO1, PBDC1, PTPRF, GDPD1, NFIB, PTPRA, DIPK2A, PATJ, MELTF, CA14, CPSF1, ANKLE2, CDC20, ADCK5, PLPP5, SDC1, PPP1R9B, TICRR, CDCA2, SCAF4, POLD1, TMOD3, ATP9A, SRCAP, RAVER1, EPSTI1, DST, MKI67, UBXN4, FANCI, PRTG, DLL3, SPAG5, PIP4K2C, ADCK2, IGSF11, UBE2S, NLGN2, FAM131A, SLC38A7, ZNF506, TNK1, CHAF1B, GOLGA3, RUFY2, SEC24A, ABL2, MAP7D2, PGM3, FKBP15, NFKBIZ, SNX27, HAGH, ARID3A, PKD1, SPAST, C3orf38, LY96, CXCL1, CCN1, KDM8, CENPQ, SEC22B, GPAT4, CUL9, TAB3, EPS8L1, NIPA1, TMEM41A, ARSG, DBF4B, KDELR3, NDFIP1, BTG3, NCAPD3, SLC38A10, NECAB2, CLEC11A, SH2D5, ATP8B2, P4HA1, SLC38A1, EDC4, CDH3, HLA-C, EPB41, SLC22A23, BRCA2, NOL12, TUFT1, ZDHHC16, LURAP1L, PRRC2B, DNM3, MCOLN1, CAMK2G, STRN4, UBXN2B, RNFT2, TRAM1, OSGIN1, RASSF7, EIF2AK1, SPRED3, PRKRIP1, CHPF2, POLE, ALG10, GTSE1, OSBPL1A, FBXW10B, GNPTG, H2AX, HIRA, TMEM127, CEP55, LEMD3, NXPE3, PIGO, PASK, MIGA1, PDE10A, NPIPB6, LTBR, ERO1B, GON4L, RFT1, ATPAF1, BTN3A3, AURKB, LIX1L, RUSF1, RHPN1, BTN2A2, EFL1, SGSM2, P4HB, B4GAT1, ANKRD13D, SMARCA1, RABAC1, CENPE, PLS1, PLA2G15, SLC46A1, KIAA0319, CCDC86, TAOK2, SKA3, UNC119, MFSD8, WDR54, CHST10, BST2, SMC4, NEMP1, EXOC6, RIPOR1, LPCAT4, TAF1C, TTC28, STAT5B, PRC1, CMYA5, KCTD20, HYOU1, SIAE, IGHMBP2, NUP214, DTX2, LSS, TMEM150A, SASS6, TWSG1, SLC4A11, KIAA2013, DHRS13, PISD, LRIG2, AFDN, RDM1, ZNF789, PLD2, MAN2C1, MAP4, REV3L, DMPK, HDAC6, LLGL1, RDH11, TOP3B, ZNF280B, DGCR8, NUCLEOLIN, SCARF2, MINDY2, CYP26C1, TRPM7, ZDHHC2, WDR24, TM4SF19, KIF23, CERS1, APH1A, MCFD2, PVR, ARL8A, SLC39A13, AK4, CITED1, CES2, SPG7, CD2AP, TET2, IER5, C1RL, MOSMO, GPR180, SLC39A1, PMS2, SPCS2, KRTCAP2, PLA2G12A, PORCN, B4GALNT1, ATP11C, PANX2, E2F2, CDKN2D, ERO1A, LRP8, GBA1, CAMTA2, TXNDC11, TMEM245, TMED9, PUDP, ABCA3, ITK, RANGAP1, CEP128, PLK4, LLGL2, ATP6AP1, MED29, CCL5, SUOX, SLC38A9, MICALL1, AKAP1, PRR12, BLTP1, GPR3, ARGLU1, POGLUT1, OCLN, GALNT7, RTN3, PTPN21, SGMS1, SYDE1, ASPSCR1, UBE4A, FCHSD1, PRDX3, NBEAL2, ZBTB39, NUS1, CERCAM, ZDHHC8, BUB1, C21orf58, FBXO43, DSG2, TRIM13, KIAA0586, LIME1, SMC1A, PACC1, MLKL, KIFBP, ADAM22, IL17RA, SRXN1, SPTAN1, CLDN1, TRAPPC9, CISH, GCN1, KDELR2, COLGALT1, FIRRM, REEP2, KIAA1671, TMEM259, TECR, RAC3, CRTAP, FAM171B, GKAP1, TNFRSF12A, DDAH2, SLC33A2, CGN, NECAP2, ABCA7, SAMTOR, CKAP4, B4GALT1, CIP2A, ABCA5, BTN2A1, CYTH2, EVA1B, PCNT, SIRT7, DYNC1H1, STT3A, ABCC5, ZNF273, ESYT1, PPM1K, MCM8, FAM169A, AMIGO1, FLNC, CENPI, FAM114A1, ABCD4, CERS2, NECTIN1, PCNX4, ADAM9, DIAPH1, SLC71A1, PGGHG, SEC22C, RTN4, GLG1, GJC1, LGALSL, AKAP8, PLEKHG4, SLC27A2, FBRS, SP6, DDRGK1, CCDC138, BEST1, JRK, TTBK2, NLGN1, BPNT2, ESPL1, HSBP1L1, BRSK2, POGZ, B3GAT3, CTC1, TUT4, ACADS, UNC93B1, AGPAT2, MXD3, CISD3, MLEC, PDPR, FAM234B, ERBIN, PYGB, UBR4, TOP2A, ABCC1, TTC13, SOAT1, TSKU, SLC4A3, SLC19A2, ANP32E, AGPAT1, LONP1, RALGAPA1, OGFRL1, ATRN, KCNJ2, EIF5B, SRSF11, MORC3, HELZ2, DGAT1, TNFRSF10B, POFUT4, ALDH1B1, SRPRA, SEC62, EXT2, TNNT1, CENPF, TIMP2, SLC39A14, CTBP1, NFKB2, ZNF142, RAB8B, STK26, GMPPB, TRIM41, CENPB, FAM219B, GPER1, CYP4F11, PM20D2, ZC3HAV1L, RBL1, GPR160, PRDM7, GTF3C1, PERP, SLC35F2, FANCG, INPP5F, WDR44, SLC37A3, TYW1B, BIRC5, TIGD5, ZNF726, CAD, SMG8, HEXIM1, MOAP1, MANEAL, DPP7, SH3BP2, MPP3, MCOLN3, F11R, MYBL2, TMED7, VCL, OPTN, TMEM161A, SLC36A4, POU4F1, DNASE2, KDSR, ARVCF, GJB2, ZNF23, PIF1, FAM167B, SLC4A2, SLC20A2, LMBR1, TAOK1, SLC41A1, LONRF1, CLU, SLC8B1, PSEN1, SGPP1, SAMD8, COL19A1, IKZF4, FDX2, CX3CL1, TMEM102, HCFC1, HIRIP3, C5orf24, CHTF18, ZFP82, CREB3L2, CIZ1, KIF1C, RRBP1, SPATS2, TONSL, DDAH1, MARK2, RMDN3, PIM1, ASB14, DHCR24, ZNF738, TYK2, TRIM25, FADS2, KLHL21, FCMR, GSK3A, PROM1, PRRC2C, UHRF1, DNAJC18, NPIPB15, STYK1, MYO9B, KIF14, PKLR, GJB1, TM9SF3, GIGYF1, MEN1, SLC35C1, PNN, TTYH2, TMEM115, ERBB2, ASPM, GLMP, BUB1B, DEGS1, NCSTN, ABCB8, CPNE7, WBP1L, EDNRB, PELP1, STRADB, SLC7A11, MDC1, LAMA1, HLA-A, SSH3, ATF5, CSPG4, ARFGAP1, SRRM2, SYNGR2, ZWINT, MAD2L1, MAP3K9, LRRC45, ADCY3, ADCY9, ZBTB8B, SLC52A2, PLEKHM1, STXBP2, CDC25A, MTCL2, MYO19, ATP13A2, FBXO17, FARP2, GAL3ST4, NUMBL, POU6F1, PKD1L2, NHERF2, SLC35B4, BTN3A1, TMEM201, SPSB2, TMEM94, WDR47, XYLT2, SACK1G, BRI3BP, MMP17, IFI27L1, TTLL3, SLC31A1, TP73, TRAF3, RMND5B, MAP3K14, PTPRM, IQGAP3, PRXL2B, DVL3, SAPCD1, SYT11, RNASET2, PRSS53, CEBPZOS, KDELR1, CHST6, EZR, OOSP1, SUCO, LARP1, KPNA5, ATL3, AP1G2, RAB11FIP3, LSAMP, SLC22A17, EP300, IRF5, C6orf136, EBP, ATP6V0C, CNNM3, ZNF646, B3GALNT1, SGCB, DNM2, LPIN3, TBL2, TMBIM6, ATN1, PRAF2, TMEM200B, ACER3, RECQL4, SRRT, KIF15, PLOD2, PGBD1, CDR2, NADSYN1, C2CD2, KMT2A, SLC30A7, RACGAP1, TMEM65, EIF2AK2, WAC, SGCD, NCLN, RAD54L, CDT1, ATXN2L, GALT, DAGLB, VGF, CRYBG3, MIA3, SLAMF7, ZDHHC18, MAPK7, PROSER1, FKBP11, CDCA5, BOK, DDX39B, GARRE1, IFFO1, KIAA0408, DIDO1, C18orf54, ZNF445, ARFGEF3, LMBRD2, GOLGB1, PYGO1, UPF1, GTPBP3, TLE5, MAT2A, NAA16, MLLT6, SAP130, AJM1, ZSCAN16, TGFB1, DRP2, CCDC150, XRCC3, NRROS, OASL, DIAPH3, CDC42BPG, STRIP2, LCAT, TUBGCP6, MBOAT7, NFIC, ANKEF1, ANKS3, MIEF2, MMGT1, ARRDC1, TXLNA, CCDC18, CEP250, SLC33A1, IFFO2, DESI1, TICAM1, EMILIN1, VANGL2, ATP13A1, ADGRV1, NCAPH2, SLC35B2, FAM53B, ADGRE5, VAMP1, RFNG, TMEM129, NECTIN2, POLR3H, IGFBP6, KIFC1, HEMK1, FLYWCH1, TMEM268, CLSPN, ZNF500, KTI12, POGLUT3, CMPK2, CPT2, CLCC1, SLC6A15, STXBP1, SOCS4, MYO6, RHBDD3, HDIP1, KIFC2, IFI44L, COL4A3, NAPRT, ENTPD6, AGER, PRKD3, PNPLA6, SEC61A1, HDAC10, CC2D1B, TMEM237, ATG9A, CAVIN1, PNP, SLC25A29, TROAP, ARL5B, CAPN1, C17orf58, TRPV2, ARHGAP29, TMEM33, FZD5, MED25, FUBP1, TTF2, FUS, AIG1, SAT1, DNAJB4, SYTL4, ABHD3, CDCA3, TEX261, RMND5A, HCN3, BCAP29, RNF167, PCNX3, EPHA5, NUP210, NHSL1, ATAD3B, MAN2B2, CCDC134, TULP4, SLC45A3, RBBP6, LARGE1, APBB3, TNFRSF14, VSIG10, IRF7, NUP62
